Paper: PMC8129793
Gene lists read by software from the paper's tables and supplementary files (Rummagene). Names were converted to human gene symbols, whatever the organism studied; row order is not kept.

Column: JCB_202007005_TableS2.xls-Sheet1-H_Sapiens
Caption: used as the WT control strains. 133 RNAi lines, corresponding to 45 Drosophila DUBs (**Table S2**)  summarizes RNAi lines used to screen for Drosophila DUBs involved in BC migration  Click here for additional data file
Genes (41): BAP1, COPS5, COPS6, CYLD, EIF3F, EIF3H, JOSD2, MPND, OTUB1, OTUD4, OTUD5, OTUD6B, PRPF8, PSMD14, PSMD7, STAMBP, UCHL3, UCHL5, USP1, USP10, USP14, USP2, USP22, USP30, USP31, USP32, USP33, USP34, USP36, USP38, USP39, USP45, USP46, USP47, USP5, USP54, USP7, USP8, USP9X, YOD1, ZRANB1

Column: JCB_202007005_TableS2.xls-Sheet1-Unnamed_7
Genes (38): BAP1, COPS5, COPS6, CYLD, EIF3F, EIF3H, JOSD2, MPND, OTUB1, OTUD4, OTUD5, OTUD6B, PAN2, PRPF8, PSMD14, PSMD7, UCHL3, UCHL5, USP1, USP10, USP14, USP2, USP20, USP22, USP30, USP31, USP32, USP34, USP35, USP39, USP45, USP47, USP5, USP7, USP8, USP9X, YOD1, ZRANB1

Column: JCB_202007005_TableS2.xls-Sheet1-Unnamed_16
Genes (41): BAP1, COPS5, COPS6, CYLD, EIF3F, EIF3H, JOSD2, MPND, OTUB1, OTUD4, OTUD5, PAN2, PRPF8, PSMD14, PSMD7, STAMBP, UCHL3, UCHL5, USP1, USP10, USP14, USP2, USP22, USP30, USP31, USP32, USP33, USP34, USP36, USP38, USP39, USP45, USP46, USP47, USP5, USP54, USP7, USP8, USP9X, YOD1, ZRANB1
